Paper: PMC10136816
Gene lists read by software from the paper's tables and supplementary files (Rummagene). Names were converted to human gene symbols, whatever the organism studied; row order is not kept.

Column: cancers-15-02380.nxml--PATHWAY
Caption: genes with genes of the Src and JAK STAT signaling pathways. As shown in **Table 2**  Correlations of ALOX5, ALOX5AP, COX1 and COX2 with Src and JAK STAT genes in colorectal cancerHCKALOX5ALOX5APCOX1COX2
Genes (5): ALOX5, ALOX5AP, HCK, MT-CO1, MT-CO2
